Source: Rummagene, which extracts columns of genes from supplementary tables. Genes are given as human symbols even where the study used another organism, and not in the table's order.

Genes (8): IL10, IL13, IL18, IL2, IL22, IL37, IL6, VEGFA
Column: DM2016-2138627.nxml--Cytokine
Caption: and sputum [6, 31, 59], and the type of information provided about the biomarker (**Table 1**)  Cytokines used as different types of lung cancer biomarkersIL-6IL-8VEGFTNF-αIL-2IL-18IL-10IL-13IL-22IFN-γIL-32IL-37

Paper: PMC4944034
